Source: Rummagene, which extracts columns of genes from supplementary tables. Genes are given as human symbols even where the study used another organism, and not in the table's order.

Genes (9): CCL2, IL6, SIRT1, SIRT2, SIRT3, SIRT4, SIRT5, SIRT6, SIRT7
Column: datasheet1.docx-0-Gene
Caption: Click here for additional data file

Paper: PMC7774030
